Paper: PMC7156673
Gene lists read by software from the paper's tables and supplementary files (Rummagene). Names were converted to human gene symbols, whatever the organism studied; row order is not kept.

Column: 41467_2020_15530_MOESM4_ESM.xlsx-S16-s16b; 41467_2020_15530_MOESM4_ESM.xlsx-S16-s16c
Genes (6): NLGN1, NLGN2, NLGN4X, NLGN3, DLG4, GRIA1
